Gene lists read by software from the paper's tables and supplementary files (Rummagene). Names were converted to human gene symbols, whatever the organism studied; row order is not kept.

Genes (7): ERBB4 MET EGFR ALK ROS1 RET ERBB2
Column: molecules-27-01226.nxml--Target_Name
Caption: of the developed QSAR model in numeric RMSE and R-squared formations are shown in **Table 2**  Statistical results of seven tyrosine kinases activity prediction from our multitask modelRMSEtrainALKEGFRERBB2ERBB4METRETROS1

Paper: PMC8878292
